Gene lists read by software from the paper's tables and supplementary files (Rummagene). Names were converted to human gene symbols, whatever the organism studied; row order is not kept.

Genes (9): ACP2, B3GAT3, EXT1, EXT2, GPR108, INTS8, KIAA0319L, NDST1, TM9SF2
Column: main.nxml--Gene
Caption: screen, these genes were NDST1, GPR108, KIAA0319L, TM9SF2, ACP2, INTS8, EXT1, EXT2, and B3GAT3 (**Table 1**)  Overlapping Genes with Significantly Altered sgRNA Abundance in Both CRISPR Genome-wide ScreensNDST1GPR108KIAA0319LTM9SF2ACP2INTS8EXT1EXT2B3GAT3

Genes (108): ACP2, ACSF2, ADNP, AKAP10, APCDD1, ATF4, ATG3, ATM, ATP6AP1, ATP6AP2, ATP6V0A2, ATP6V0B, ATP6V0C, ATP6V0D1, ATP6V1D, ATP6V1E1, ATP6V1F, ATP6V1H, ATPAF2, ATR, B3GAT3, BCAP31, BLM, BPNT2, C1GALT1, CAB39, CHD4, COPB2, DEAF1, DHX29, DOT1L, DYRK1A, EDEM2, EPHA2, EPRS1, EXT1, EXT2, EXTL3, FANCA, FXR1, GAK, GET1, GET3, GKAP1, GLCE, GPR108, HAGH, HDGFL2, HS2ST1, HS6ST1, HSP90B1, HSPE1, ICMT, ING2, ISCA2, KAT7, KCTD10, KIF20B, KPNB1, L3MBTL2, MAPK1, MED12, MEN1, MRE11, MRPS31, MTA2, MTA3, NDST1, NF2, NR2F2, NRXN1, OAZ1, OLA1, P4HB, PAPSS2, PDCD10, PGAP2, PHF8, PKDCC, PSMD1, PYROXD1, RAB11A, RAB35, RACK1, RAD50, SAP130, SEC31A, SETDB1, SGF29, SLC30A6, SLC35B2, SLC35D1, SLC35H1, SLC39A9, SLC45A3, SMARCA4, SMARCC1, SOD1, SOD2, STK16, SYVN1, TAOK1, THAP12, TM9SF2, TNPO1, TRIM28, TSC1, TSC2
Column: mmc2.xlsx-Sheet1-GENE
Caption: in the high/low condition using the same false discovery rate (FDR) cutoff of 0.05 (**Table S1**)  Table S1. Genes with Significantly Altered sgRNA Abundance in Either Pilot Screen

Genes (164): ACP2, ACSF2, ADNP, AKAP10, AP1M1, AP2B1, APCDD1, ARID1A, ATG3, ATM, ATP2C1, ATP6AP1, ATP6AP2, ATP6V0A2, ATP6V0B, ATP6V0C, ATP6V0D1, ATP6V1D, ATP6V1E1, ATP6V1F, ATP6V1H, B3GAT3, BCAP31, BPNT2, BTF3L4, C1GALT1, CAB39, CDC20, CENPN, CHD4, COG3, COG4, COG7, COMMD3, COPB2, CWC15, DBR1, DCAF12L1, DEAF1, DENND6A, DHX29, DOT1L, DYRK1A, EDEM2, EMG1, EPHA2, EPRS1, EXOSC4, EXT1, EXT2, EXTL3, FANCA, FARSA, FXR1, GAK, GET1, GET3, GKAP1, GLCE, GPR108, GRIPAP1, HAGH, HDGFL2, HEATR5B, HS6ST1, HSP90B1, ICE1, ICMT, ING2, INTS8, KAT7, KCTD10, KDM5C, KIAA0319L, KIF18A, KIF20B, KPNB1, L3MBTL2, MAPK1, MED12, MEN1, MGA, MRE11, MTA2, MTA3, MYC, NDST1, NF2, NOSIP, NR2F2, NRXN1, NUF2, NVL, OAZ1, OLA1, P4HB, PAPSS2, PDCD10, PGAP2, PHB2, PHF8, PKDCC, POLR2E, POTEG, PRAMEF18, PSMA6, PSMD4, PYROXD1, RAB11A, RAB35, RACK1, RAD50, RALGAPB, RGP1, RIC1, RNF121, RPA1, RPF2, RPL13, RPL18A, RPL7, RPL9, RPP25L, RPS9, SAP130, SCNM1, SEC31A, SETDB1, SF3A2, SF3B3, SFSWAP, SGF29, SKA1, SLC30A6, SLC35B2, SLC35D1, SLC35H1, SLC39A9, SLC45A3, SMARCA4, SMARCC1, SNRNP25, SOD1, SOD2, STK16, SUDS3, SYVN1, TAOK1, THAP12, TIPIN, TM9SF2, TMEM165, TNPO1, TRIM28, TSC2, TSFM, USB1, UTP6, VPS13D, VPS35L, WASHC4, WDR7, ZCCHC14, ZNHIT1
Column: mmc3.xlsx-Sheet1-GENE
Caption: screens, there was no overlap in genes that, when knocked out, increase AAV transduction (**Table S2**)  Table S2. Genes with Significantly Altered sgRNA Abundance in Either Genome-wide Screen

Paper: PMC7139131
